Paper: PMC7244564 (part 1 of 3)
Source: Rummagene, which extracts columns of genes from supplementary tables. Genes are given as human symbols even where the study used another organism, and not in the table's order.

Column: 41598_2020_65584_MOESM2_ESM.xlsx-TABLE_S3-Unnamed_6
Caption: Supplementary Dataset
Genes (1216): A3GALT2, AAAS, AARS1, AATF, ABCC2, ABCC9, ABHD8, ABT1, ACAD9, ACP5, ACSBG2, ACSM5, ACTC1, ACTG1, ACTL6A, ACTR1B, ACY1, ADAMTS17, ADGRF5, ADM5, ADO, AGAP6, AGXT, AHSP, AIDA, AK6, AKT3, ALB, ALDH7A1, ALDOC, ALG10B, ALG11, ALG2, AMZ2, ANAPC2, ANAPC4, ANAPC5, ANG, ANKLE2, ANKRD30B, ANP32E, AOAH, AP1S3, AP2S1, AP5B1, APCS, APH1A, APLNR, APMAP, APOBEC2, APOE, APOL6, APOO, AQP3, ARFGEF1, ARHGAP11B, ARHGAP21, ARHGEF18, ARID2, ARIH1, ARL2, ARMC7, ASB16, ASH2L, ASPDH, ATF1, ATF4, ATL2, ATP11B, ATP2A1, ATP5PF, ATP6V0C, ATP6V0E1, ATP6V1G1, ATP6V1G3, ATRAID, ATXN2L, ATXN7L2, AURKA, AURKB, AVEN, AVPR2, B2M, B3GALT4, B3GAT3, BAIAP2, BAIAP3, BANK1, BARHL2, BCCIP, BCL10, BCL2L12, BCORL1, BECN1, BIRC5, BLCAP, BMP8A, BPIFC, BPTF, BRAF, BRD4, BRMS1L, BUD23, BUD31, C11orf21, C12orf56, C15orf40, C18orf21, C19orf25, C2CD4A, C5orf47, C5orf52, C6orf136, C6orf52, C9orf153, C9orf57, CA12, CA9, CACYBP, CALCRL, CALHM2, CALN1, CALR, CAPN11, CAPN8, CAPZA3, CARD16, CASP2, CASP7, CASP8, CATSPERG, CCDC28A, CCDC77, CCDC93, CCKAR, CCL24, CCL25, CCL27, CCNA2, CCNB3, CCNDBP1, CCNE1, CCP110, CCRL2, CCT4, CD14, CD4, CD58, CD69, CDC14B, CDC20, CDC23, CDC37, CDC42EP5, CDC45, CDC7, CDC73, CDCA2, CDCA8, CDCP2, CDHR1, CDIPT, CDK11B, CDK20, CDK3, CDK7, CDK9, CDKN2AIP, CDYL, CELF5, CENATAC, CENPF, CENPH, CENPI, CENPN, CENPQ, CENPW, CEP95, CERS2, CETN1, CFAP92, CFDP1, CHCHD4, CHCHD7, CHMP7, CHP2, CHST15, CILP, CKMT1A, CLDN22, CLPSL2, CMC4, CMTM6, CNP, CNTD1, COCH, COG8, COL17A1, COL18A1, COL23A1, COL25A1, COL5A1, COLEC12, COMTD1, COPB2, COPZ1, COQ4, COQ9, CORO1C, COX20, CPSF4, CPSF7, CPXM2, CR2, CRCP, CRKL, CRMP1, CRTC1, CRTC3, CSNK2B, CST4, CTBP1, CTCF, CTDP1, CTDSP2, CTNNA1, CUL5, CUX1, CWC15, CWC22, CXCL1, CXCR6, CXXC1, CYB5D1, CYP2A7, CYP4F11, CYP4F2, CYTH1, CYTH3, DAAM2, DAB1, DAD1, DARS1, DBN1, DBR1, DCTN5, DDX20, DDX49, DDX56, DEFA4, DEFB108B, DEK, DHH, DHX15, DHX38, DNAAF9, DNAJB6, DNAJB8, DNASE1L3, DNTTIP2, DOC2A, DOHH, DOK7, DPAGT1, DPM2, DSC2, DSG2, DTNBP1, DTYMK, DUT, DYNC1I2, DYNLL1, DYRK1A, E2F1, EBI3, ECHDC3, EEA1, EEF1B2, EEF2, EIF1AX, EIF2B1, EIF2B2, EIF2B5, EIF2S1, EIF2S2, EIF2S3, EIF3B, EIF3D, EIF3E, EIF3L, EIF4A3, EIF4H, EIF5, EIF5A2, EIF5AL1, EIF6, ELAVL1, ELMO3, ELOF1, ELOVL6, ELP1, ELP2, ELP3, ELP4, ELP5, ELP6, EPHA3, EPS15L1, EQTN, ERBIN, ERH, ERMP1, ESD, ETV1, EVPL, EXOG, EXOSC2, EXOSC6, EXOSC7, F10, FADD, FAM111A, FAM216B, FAM222B, FAM47C, FAM50A, FAM53B, FAM86B1, FAM9A, FARSA, FARSB, FAXDC2, FBL, FBXO47, FCGR1A, FCGR2A, FCHO2, FGF4, FGG, FICD, FIP1L1, FLCN, FNTA, FNTB, FOXM1, FOXO3, FOXQ1, FPGS, FPR3, FSD1, FSHB, FTMT, FUT1, FZD4, GAB2, GABPA, GAPDH, GAST, GATAD1, GCN1, GEMIN5, GFRA2, GINS1, GINS3, GLIPR1L2, GMIP, GMPPB, GNA11, GNAT2, GNB3, GNL2, GNPTAB, GNRH1, GOLGA6L4, GPBP1L1, GPN1, GPN3, GPR162, GPR52, GPRC5D, GPSM3, GPX8, GRSF1, GSS, GSTA5, GSTCD, GSTT2, GTF2H5, GTPBP3, GUCA1A, H1-1, H2AC11, H2AC14, H2AC6, H2AZ1, H2AZ2, H2BC12, H2BC17, HAPSTR1, HAUS3, HAUS4, HAUS7, HAUS8, HCFC1, HCFC1R1, HCLS1, HEATR1, HECTD2, HGSNAT, HHEX, HINFP, HIVEP1, HLA-A, HLA-F, HMGN2, HNRNPAB, HNRNPC, HNRNPU, HOXA4, HOXB3, HOXC11, HSD17B13, HSPA5, HSPE1, HYOU1, IARS1, IBA57, ICAM1, IDI1, IDNK, IFIT3, IFNA16, IFNA8, IFNGR2, IFTAP, IGFL2, IGHMBP2, IL17C, IL33, ILRUN, IMP4, IMPA1, INCENP, INO80C, INPP4B, INTS6, IRAK3, IRF2, ITGA2B, ITGB1, ITPR3, JAK1, JAK2, KANSL1, KANSL1L, KANSL2, KAT5, KATNA1, KCNC4, KCNH2, KCNK5, KCNMA1, KCNRG, KCTD20, KHDRBS1, KHNYN, KIF11, KIF12, KIF1B, KIF20B, KIF23, KISS1, KLF2, KLRG1, KPNA1, KPNB1, KRT37, KRT6C, KRTAP19-6, KRTAP23-1, KRTAP24-1, KRTAP5-1, KRTCAP2, LAD1, LAIR1, LAMB1, LAMTOR5, LANCL3, LARP1, LARS1, LBR, LCE1A, LDLRAD3, LEF1, LILRA1, LILRA3, LILRB5, LIMA1, LIMD1, LINGO3, LMBR1L, LMLN, LOC102724594, LONP1, LRFN3, LRR1, LRRCC1, LRRTM4, LRTM2, LSM11, LSM2, LSM5, LTK, LUC7L, LUZP4, LY6G6C, LYPD1, LYRM1, LYRM9, MAD2L1, MADCAM1, MAGEC3, MAP3K5, MAP4K2, MAP7D3, MAPK8, MAPK8IP3, MAS1L, MAT2B, MAU2, MBTPS2, MCCD1, MCM10, MCM2, MED12, MED13L, MED14, MED16, MED17, MED19, MED22, MED23, MED24, MED25, MED30, METTL14, MFAP1, MGST3, MICAL2, MIPOL1, MITF, MLANA, MLEC, MLF1, MLYCD, MMP14, MMP26, MPG, MPLKIP, MRPL14, MRPL27, MRTO4, MS4A3, MSN, MT1B, MT1G, MUC1, MYBL2, MYC, MYF6, MYH1, MYH9, MYL5, MYO1B, MZT1, NAA30, NANS, NAPB, NAPG, NAT14, NBPF9, NCAPG, NCBP1, NCBP2, NCKAP1, NDOR1, NDUFA8, NDUFAF5, NEK2, NELFB, NELFCD, NELFE, NFIC, NFYB, NFYC, NHLRC2, NHLRC3, NHLRC4, NID2, NIP7, NIPBL, NKX6-3, NLGN3, NMD3, NME1, NME2, NMT1, NOP53, NOP56, NOP58, NOTCH4, NPAS4, NPM1, NR2C1, NR2F6, NR4A3, NRF1, NSF, NSL1, NSUN6, NTNG1, NUDT1, NUDT10, NUDT21, NUDT5, NUDT8, NUP54, NUP93, NXT1, OBSCN, OCLN, ODAD3, ODC1, OIP5, OPCML, OR10G8, OR10H3, OR1J1, OR2A12, OR2J2, OR2T3, OR2T35, OR51I1, OR51Q1, OR52I2, OR5A2, OR5AR1, OR5C1, OR6B3, OR7A17, ORM1, OS9, OSBPL10, OTC, OTOA, OTUD6A, OTX2, PAGE2, PAICS, PAM16, PAN2, PARD3, PARD6A, PCDHB7, PCNA, PDCD10, PDHA2, PDK1, PDPN, PDPR, PEF1, PELO, PES1, PGD, PHAX, PHB2, PHF1, PHF5A, PHLDA2, PICALM, PIGB, PKD2, PLA2G4B, PLAC8, PLAC8L1, PLCB4, PLD3, PLEKHG4B, PLIN1, PLK1, PMAIP1, PMPCA, PODN, POLE, POLE2, POLR1F, POLR2C, POLR2D, POLR2E, POLR2I, POLR2K, POLR2L, POLR3A, POLR3F, POLR3H, POMP, POP5, PORCN, POU1F1, POU2F1, PPARD, PPIL2, PPIP5K2, PPP1CB, PPP1R10, PPP1R2, PPP1R8, PPP2CA, PPP2R3A, PPP4C, PPP4R1, PPWD1, PRAP1, PRDX1, PRELID1, PREX1, PRG2, PRIM1, PRMT2, PRMT5, PROM2, PRPF19, PRPF38B, PRPF4, PRPF40A, PRSS23, PRSS36, PRTN3, PSMA3, PSMA5, PSMA6, PSMA7, PSMB2, PSMB3, PSMB4, PSMB5, PSMB7, PSMC2, PSMC4, PSMC6, PSMD14, PSMD7, PSMG4, PSORS1C1, PSTPIP2, PTBP3, PTF1A, PTGER1, PTK7, PTMA, PTPMT1, PTPN18, PTPRCAP, PTPRK, PTX3, PUF60, QKI, QPRT, RAB11FIP4, RAB21, RAB41, RAB44, RAB5A, RACK1, RAD1, RAD21, RAD52, RAET1L, RAG2, RALGDS, RAN, RANGAP1, RARG, RASL11A, RBBP5, RBBP8, RBIS, RBM14, RBM17, RBM18, RBM22, RBM25, RBM42, RBMX, RC3H1, RECQL4, RELN, RFK, RFPL4B, RFT1, RFX8, RGP1, RGS14, RHBDD3, RHEBL1, RIGI, RIOK2, RIPK1, RIPPLY1, RNF135, RNF146, RNF20, RNF220, RNF39, RNLS, RNPS1, RO60, ROM1, RORC, RPA2, RPA3, RPAP2, RPL10, RPL10A, RPL12, RPL13, RPL13A, RPL15, RPL18, RPL18A, RPL19, RPL21, RPL22L1, RPL23, RPL23A, RPL24, RPL3, RPL30, RPL32, RPL34, RPL35A, RPL36, RPL36A, RPL37A, RPL38, RPL4, RPL6, RPL7, RPL7A, RPL7L1, RPL8, RPL9, RPLP0, RPLP1, RPP21, RPP25L, RPP38, RPRD2, RPS10, RPS11, RPS12, RPS13, RPS15A, RPS16, RPS18, RPS19, RPS2, RPS20, RPS23, RPS24, RPS25, RPS26, RPS27, RPS28, RPS29, RPS3A, RPS4X, RPS8, RPS9, RPSA, RPTOR, RRAGA, RRM1, RRM2, RRP12, RRP36, RRP9, RRS1, RSL24D1, RTF1, RUNX1T1, RUSF1, RUVBL1, S100G, SACM1L, SAMD15, SAMD4B, SART3, SBK2, SCAMP2, SCD, SCMH1, SDHA, SEC11A, SEC11C, SEC61A1, SEMA3C, SEMA6B, SETD6, SETD9, SF1, SF3B1, SF3B4, SFPQ, SFTPA2, SGCD, SGMS1, SGSH, SH2D7, SHISA4, SHLD1, SHOC2, SIGLEC7, SIGMAR1, SIRT3, SKA3, SLBP, SLC16A7, SLC19A1, SLC1A5, SLC1A7, SLC23A3, SLC24A4, SLC25A51, SLC2A3, SLC35E3, SLC36A3, SLC44A4, SLC4A10, SLC4A1AP, SLC4A7, SLC5A9, SLC7A6OS, SLURP1, SLX4, SMARCA5, SMARCB1, SMC2, SMC3, SMC5, SMC6, SMG1, SMIM29, SMN1, SMOC2, SMPDL3A, SNRPD1, SNRPD2, SNRPD3, SNRPE, SNRPF, SNRPG, SOAT2, SOX10, SOX8, SP1, SPAG1, SPATA2, SPC24, SPCS2, SPDEF, SPDYE3, SPDYE5, SPPL2C, SPRED1, SPRY4, SQLE, SQSTM1, SRI, SRL, SRP14, SRP19, SRP54, SRP9, SRPK1, SRPRA, SRSF2, SRSF3, SS18L2, ST18, ST8SIA6, STAM, STAP1, STAT1, STAT4, STK11IP, STK32A, STK38, STK40, STX12, STX17, STXBP1, STXBP3, STYXL1, SUGP2, SULT1A1, SULT1A3, SULT1A4, SULT1E1, SUPT16H, SUPT4H1, SUPT5H, SUPT6H, SV2B, SYMPK, SYTL2, SYVN1, TAF1, TAF11, TAF1L, TAF3, TAF5, TAF7, TAF8, TANC2, TAOK2, TAP1, TAP2, TAPBP, TAPBPL, TARS1, TASOR2, TBC1D15, TBC1D23, TBCA, TBP, TBXAS1, TCEAL7, TCEANC, TCF24, TCHHL1, TCP1, TDRD3, TEK, TESC, TET3, TEX30, TEX35, TFRC, TGFA, TGFB2, TGIF2LX, THOC3, TIMM13, TIMP1, TINF2, TJAP1, TLE4, TLK1, TLR10, TLR5, TM2D1, TM4SF1, TMC3, TMCO4, TMED5, TMEM119, TMEM134, TMEM14C, TMEM150C, TMEM151A, TMEM209, TMEM230, TMEM236, TMEM39A, TMEM50A, TMEM74, TMEM8B, TMSB10, TNFSF9, TNIK, TNRC6B, TOMM20, TOMM6, TONSL, TOP2A, TOPAZ1, TOR1AIP1, TP53RK, TP53TG5, TPD52L2, TPO, TPRN, TPST2, TPTE, TRAF1, TRAF5, TRAIP, TRAK1, TRAPPC1, TRAPPC11, TRAPPC4, TRIM23, TRIM4, TRMT112, TSEN54, TSG101, TSLIG3B, TSNARE1, TSPAN12, TSPAN13, TSPAN19, TSR1, TSTD2, TTC1, TTC8, TTF2, TTPAL, TUBA1C, TUBB2B, TUBE1, TUBGCP4, TUBGCP6, TULP1, TWF1, TXNL4A, U2AF1, U2SURP, UBA1, UBA2, UBA52, UBE2K, UBL5, UBN2, UBR4, UBTD1, UCKL1, UFD1, UGT8, UNC5CL, UNC79, UNG, UPF1, UPP2, URB1, URI1, USP10, USP31, USP4, UVSSA, UXS1, VCP, VGF, VHL, VN1R1, VPS25, VPS26C, VPS37D, VPS8, VTN, WAC, WDR33, WDR4, WDR70, WDR74, WDR75, WNT5B, WWC2, WWTR1, XRCC4, XRCC6, XYLB, YARS1, YY1, ZBED11, ZBED4, ZBTB9, ZC3H12C, ZC3H7B, ZC3H8, ZCCHC10, ZCCHC9, ZDHHC8, ZFHX3, ZFP2, ZFP42, ZFR, ZFYVE28, ZKSCAN2, ZNF106, ZNF124, ZNF146, ZNF154, ZNF222, ZNF229, ZNF253, ZNF280C, ZNF415, ZNF430, ZNF433, ZNF461, ZNF519, ZNF552, ZNF561, ZNF566, ZNF573, ZNF613, ZNF619, ZNF689, ZNF716, ZNF728, ZNF770, ZNF846, ZNF850, ZSCAN18, ZXDA

Column: 41598_2020_65584_MOESM2_ESM.xlsx-TABLE_S4-Unnamed_6
Caption: Supplementary Dataset
Genes (1896): AAMP, ABCA2, ABCB1, ABCC5, ABCG2, ABI1, ABI2, ABL1, ABL2, ACE, ACE2, ACKR1, ACKR2, ACKR3, ACOT8, ACP5, ACTA2, ACTB, ACTL6A, ACTN4, ACTR2, ACTR3, ACVR1C, ADAM10, ADAM12, ADAM15, ADAM17, ADAM23, ADAM28, ADAM8, ADAM9, ADAMTS1, ADAMTS13, ADAMTS18, ADGRF5, ADGRG1, ADGRL3, ADIPOQ, ADM, ADORA2B, ADRB2, AFAP1L1, AFAP1L2, AFDN, AFP, AGER, AGR2, AGR3, AGT, AGTR1, AGTR2, AHR, AIFM1, AJUBA, AKAP12, AKR1C2, AKR1C3, AKT1, AKT2, AKT3, ALCAM, ALDH1A1, ALDH1A3, ALDH3A1, ALDH7A1, ALDOA, ALK, ALOX15, ALOX5, ALPL, ALPP, ALYREF, AMACR, AMBP, AMFR, AMOT, ANGPT1, ANGPT2, ANGPTL2, ANGPTL4, ANGPTL6, ANKRD12, ANO1, ANO9, ANOS1, ANTXR1, ANXA1, ANXA2, ANXA2R, ANXA3, ANXA4, ANXA7, APAF1, APBA2, APC, APEX1, API5, APMAP, APOBEC3G, APOM, AQP1, AQP3, AQP5, AQP8, AR, ARF6, ARG1, ARHGAP35, ARHGAP5, ARHGDIA, ARHGDIB, ARHGEF1, ARHGEF2, ARHGEF39, ARID1A, ARID4A, ARID4B, ARL2BP, ARL6IP5, ARMC8, ARNT, ARRB1, ARTN, ASAP1, ASCL2, ASPN, ASS1, ATAD2, ATF3, ATF4, ATG10, ATM, ATP11A, ATP2A3, ATP5F1B, ATP6V1C1, AURKA, AURKB, AUTS2, AXIN2, AXL, B2M, B3GAT1, B3GNT3, B3GNT7, B3GNT8, B4GALT1, B4GALT3, BAD, BAG1, BAG2, BAG3, BAIAP2, BAK1, BAP1, BAX, BAZ2A, BBC3, BCAM, BCAR1, BCAT1, BCL2, BCL2L1, BCL2L11, BCL2L12, BCL2L2, BCL9, BDKRB2, BDNF, BECN1, BGN, BIN1, BIRC2, BIRC3, BIRC5, BIRC7, BLTP2, BMAL1, BMI1, BMP1, BMP2, BMP4, BMP5, BMP6, BMP7, BNIP3, BRAF, BRCA1, BRCA2, BRD7, BRMS1, BRS3, BSG, BST2, BTG1, C1QA, C1QBP, CA1, CA2, CA9, CACUL1, CACYBP, CADM1, CALCA, CALR, CALU, CAMP, CANX, CAP1, CAPG, CAPNS1, CARD10, CARD9, CASP10, CASP3, CASP8, CASP9, CASS4, CAT, CAV1, CBL, CBLB, CBR1, CBR3, CBX4, CBX5, CBX7, CBX8, CCAR2, CCDC88A, CCDC88C, CCL1, CCL14, CCL18, CCL19, CCL2, CCL21, CCL22, CCL3, CCL5, CCL7, CCL8, CCN1, CCN2, CCN4, CCN5, CCN6, CCNA2, CCNB1, CCNB2, CCND1, CCND2, CCNG1, CCNG2, CCR1, CCR4, CCR5, CCR6, CCR7, CCR9, CD109, CD14, CD151, CD164, CD200, CD22, CD24, CD274, CD276, CD34, CD4, CD40, CD44, CD47, CD55, CD63, CD74, CD80, CD81, CD82, CD9, CDC42, CDC73, CDCA8, CDCP1, CDH1, CDH11, CDH12, CDH13, CDH17, CDH2, CDH3, CDK1, CDK4, CDK5RAP3, CDK8, CDKN1A, CDKN1B, CDKN2A, CDX2, CEACAM1, CEACAM3, CEACAM5, CEACAM6, CEBPA, CEBPB, CEMIP, CENPW, CERS2, CERS6, CETN1, CFL1, CFTR, CHAF1B, CHD1L, CHEK1, CHEK2, CHFR, CHGA, CHI3L1, CHRM3, CHRNA4, CHRNA7, CHUK, CITED1, CITED2, CKS1B, CLCA1, CLCA2, CLCN3, CLDN1, CLDN11, CLDN16, CLDN18, CLDN3, CLDN4, CLDN5, CLDN7, CLEC1B, CLEC2A, CLEC4G, CLEC4M, CLIC1, CLIC3, CLIC4, CLIP1, CLOCK, CLU, CMTM3, CNBP, CNDP1, CNR1, CNTN1, COL18A1, COL1A1, COL3A1, COL4A6, COP1, COPS3, CORO1C, CPE, CPEB2, CPEB4, CPNE3, CR1, CRABP2, CREB1, CREB3, CREB5, CREM, CRIM1, CRIPTO, CRK, CRKL, CRMP1, CRNN, CRP, CRTC2, CRYAB, CSE1L, CSF1, CSNK1A1, CSNK2A1, CSNK2B, CSPG4, CST3, CST6, CSTA, CT45A1, CTAG1A, CTHRC1, CTLA4, CTNNA1, CTNNA3, CTNNAL1, CTNNB1, CTNND1, CTNND2, CTSB, CTSD, CTSH, CTSK, CTSL, CTSS, CTSZ, CTTN, CUL1, CUX1, CX3CR1, CXADR, CXCL1, CXCL10, CXCL12, CXCL14, CXCL2, CXCL3, CXCL6, CXCL8, CXCR1, CXCR2, CXCR3, CXCR4, CXCR5, CXCR6, CYB5R3, CYCS, CYLD, CYP19A1, CYP1A1, CYP1B1, CYP2J2, CYP3A4, CYP3A5, DAB2, DAB2IP, DACH1, DACH2, DACT2, DAG1, DAPK1, DDA1, DDB2, DDIT3, DDR1, DDR2, DEFB103A, DEK, DEPDC1B, DEPTOR, DHFR, DIABLO, DIAPH1, DICER1, DIRAS1, DIRAS3, DIXDC1, DKK1, DKK3, DKK4, DLC1, DLEC1, DLL1, DLL4, DLX4, DNAJA3, DNAJB4, DNAJB6, DNM2, DNMT3A, DNMT3B, DOCK1, DOCK4, DPEP1, DPP4, DPPA2, DPYD, DPYSL3, DRG1, DROSHA, DSC3, DSG3, DUSP1, DUSP6, DVL2, E2F1, E2F3, EBAG9, ECE1, ECE2, ECM1, ECT2, EDN1, EDNRA, EDNRB, EEF1AKMT4-ECE2, EFEMP1, EFNB1, EFNB2, EGF, EGFL7, EGFR, EGLN3, EGR1, EGR3, EHD2, EHMT2, EIF1AX, EIF3I, EIF4B, EIF4E, EIF4EBP1, EIF5A2, EIF6, ELAVL1, ELAVL4, ELF1, ELF5, ELK3, ELMO1, EMP1, EMP3, EMSY, ENAH, ENG, ENO1, ENO2, ENPP1, ENPP2, ENTPD1, EP300, EPAS1, EPB41L3, EPC1, EPCAM, EPHA1, EPHA10, EPHA2, EPHA4, EPHA7, EPHB1, EPHB2, EPHB3, EPHB4, EPO, EPOR, EPS8, EPSTI1, ERAP1, ERAS, ERBB2, ERBB3, ERBB4, ERCC1, EREG, ERG, ERP29, ESAM, ESM1, ESR1, ESR2, ESRP1, ETS1, ETS2, ETV1, ETV4, ETV7, EVI5, EVL, EYA2, EZH2, EZR, F11R, F2, F2R, F2RL1, F3, F7, FABP1, FABP3, FABP5, FADD, FAIM2, FAM120A, FAM3B, FANCD2, FAP, FAS, FASLG, FASN, FBLN5, FBN1, FBN2, FBXO11, FBXW7, FCGRT, FDFT1, FER, FERMT1, FERMT2, FERMT3, FGF1, FGF11, FGF19, FGF2, FGF8, FGFBP1, FGFR1, FGFR2, FGFR3, FGFR4, FGL2, FHIT, FHL2, FILIP1, FKBP5, FLI1, FLNA, FLOT1, FLOT2, FLT1, FLT4, FMNL2, FMNL3, FN1, FNDC3B, FOLH1, FOS, FOSB, FOSL1, FOXA2, FOXC1, FOXC2, FOXD3, FOXE1, FOXF2, FOXJ1, FOXJ2, FOXK1, FOXL1, FOXM1, FOXN3, FOXO1, FOXO3, FOXO4, FOXP3, FOXQ1, FPR2, FRAT1, FSCN1, FSCN2, FST, FSTL1, FUBP1, FURIN, FUS, FXR1, FXYD3, FXYD5, FYN, FZD2, FZD7, G3BP1, G3BP2, G6PD, GAB1, GAB2, GABRA3, GADD45A, GAL3ST2, GALNT3, GAS1, GAS6, GATA3, GATA4, GATA6, GBP2, GCNT1, GCNT2, GDF15, GDF2, GDNF, GEMIN2, GFRA1, GGCT, GHITM, GHR, GHRL, GIT1, GJA1, GJB1, GJB2, GKN1, GKN2, GLG1, GLI1, GLI2, GLI3, GLRX3, GMNN, GNA12, GNA13, GNAI1, GNB3, GNPTG, GNRH2, GOLPH3, GPAT3, GPC3, GPC5, GPER1, GPI, GPNMB, GPR4, GPR68, GPR87, GRB2, GRB7, GRINA, GRM4, GRN, GSC, GSDMB, GSK3B, GSN, GSTM1, GSTM3, GSTP1, GSTT1, GUSB, GZMB, H2AX, H3-4, HAMP, HAS1, HAX1, HBEGF, HDAC1, HDAC10, HDAC2, HDAC4, HDGF, HES1, HEY1, HGF, HIC1, HIF1A, HIP1, HK1, HK2, HLA-E, HLA-G, HMGA1, HMGA2, HMGB1, HMMR, HMOX1, HNF1A, HNF4A, HNRNPA1, HNRNPAB, HNRNPD, HNRNPK, HNRNPM, HOMER1, HOPX, HOXA1, HOXA5, HOXA9, HOXB13, HOXB5, HOXB7, HOXB9, HOXC8, HOXD9, HP, HPN, HPSE, HPSE2, HRAS, HRC, HRG, HSF1, HSP90AA1, HSP90AB1, HSP90B1, HSPA4, HSPA5, HSPA9, HSPB1, HSPB2, HSPD1, HTATIP2, HTRA1, HTRA2, HTRA3, HTT, HVCN1, HYAL1, HYAL3, IBSP, ICAM1, ID1, ID2, ID3, IDH1, IDO1, IFIT2, IFITM1, IFNAR2, IFNG, IGF1, IGF1R, IGF2BP1, IGF2BP3, IGFBP1, IGFBP2, IGFBP3, IGFBP4, IGFBP5, IGFBP7, IGSF8, IHH, IKBKB, IKBKE, IL10, IL11, IL12A, IL13, IL13RA1, IL13RA2, IL17A, IL17RA, IL17RB, IL18, IL19, IL1A, IL1B, IL2, IL22, IL23A, IL24, IL2RG, IL32, IL33R, IL34, IL4, IL4R, IL5, IL6, IL7, IL7R, ILK, ILRUN, IMP3, ING1, ING4, ING5, INHBA, INHBC, INPP4B, INPPL1, INS, IQGAP1, IQSEC1, IRAK1, IRF7, IRS1, IRS2, IRX1, IRX2, ISG15, ITGA2, ITGA3, ITGA4, ITGA5, ITGA6, ITGAM, ITGAV, ITGB1, ITGB2, ITGB3, ITGB3BP, ITGB4, ITGB5, ITGB6, ITGB8, ITIH1, ITIH3, IVNS1ABP, JAG1, JAG2, JAK1, JAK2, JAM3, JDP2, JUN, JUP, KARS1, KAT5, KATNA1, KCNH1, KCNJ1, KCNMA1, KCNN4, KDM1A, KDM3A, KDM4B, KDM4C, KDM5A, KDM6B, KDR, KEAP1, KHDRBS1, KIF14, KIF2C, KIF3C, KIR2DL4, KISS1, KISS1R, KIT, KITLG, KL, KLF17, KLF2, KLF4, KLF5, KLF6, KLF8, KLK13, KLK3, KLK4, KLK6, KLK7, KLK8, KMT5A, KNG1, KRAS, KRT14, KRT17, KRT18, KRT19, KRT20, KRT34, KRT5, KRT6A, KRT7, KRT75, KRT8, L1CAM, LAMA5, LAMB3, LAMC2, LAMP3, LAMTOR1, LAP3, LAPTM4B, LARGE1, LARGE2, LARP7, LASP1, LAT, LATS2, LCN2, LCP1, LDHA, LEF1, LEP, LEPR, LGALS1, LGALS2, LGALS3, LGALS3BP, LGALS8, LGALS9, LGI1, LGI4, LGR4, LGR5, LHCGR, LIF, LIFR, LIMA1, LIMK1, LIMK2, LIMS1, LIN28A, LIN28B, LIPH, LLGL1, LLGL2, LMCD1, LMNA, LOX, LOXL2, LOXL4, LPAR1, LPAR2, LRG1, LRP5, LRP6, LRRC26, LRRFIP1, LTB4R2, LTBP1, LYN, LYNX1, LYPD3, LYVE1, LZTS1, MACC1, MACROD1, MAEL, MAF, MAGEA3, MAGEA9, MAGEC1, MAGEC2, MAGED1, MAL, MAML1, MAOA, MAP1LC3A, MAP1LC3B, MAP2, MAP2K4, MAP2K7, MAP3K1, MAP3K11, MAP3K7, MAP7D3, MAPK1, MAPK12, MAPK13, MAPK14, MAPK3, MAPK7, MAPK8, MAPK9, MAPKAP1, MARCKS, MARK2, MASP2, MBD1, MBD2, MBNL1, MCAM, MCF2, MCL1, MCTS1, MDC1, MDK, MDM2, MECP2, MED19, MED23, MET, METAP2, MFAP3L, MGAT3, MGAT5, MGMT, MIA, MIA3, MICA, MIEN1, MIF, MITF, MKI67, MLANA, MLF2, MLH1, MME, MMP1, MMP10, MMP11, MMP12, MMP13, MMP14, MMP15, MMP16, MMP17, MMP2, MMP21, MMP26, MMP28, MMP3, MMP7, MMP8, MMP9, MMS19, MOB1A, MPL, MPP3, MPZL1, MRC2, MRPL44, MRTFA, MSH2, MSI1, MSLN, MSN, MSR1, MSRA, MST1, MST1R, MT-CO2, MTA1, MTA2, MTA3, MTAP, MTBP, MTDH, MTHFR, MTNR1A, MTOR, MTSS1, MUC1, MUC13, MUC16, MUC20, MUC4, MUC5AC, MUC6, MUCL1, MX1, MXD1, MYB, MYC, MYCN, MYD88, MYH9, MYO10, MYO1B, MYO5A, MYO9B, MYOD1, MZF1, NAA10, NAB2, NAMPT, NANOG, NAT1, NBN, NCOA2, NCOA3, NCOA4, NCOR2, NCR3LG1, NDC80, NDRG1, NDRG2, NDUFA13, NDUFB9, NEDD4, NEDD4L, NEDD9, NES, NET1, NEU1, NF2, NFATC1, NFATC2, NFE2L2, NFIB, NFKB1, NFKB2, NGF, NGFR, NISCH, NKX2-1, NKX3-1, NLRP1, NLRP3, NME1, NME2, NME3, NME9, NMU, NOB1, NOD2, NOG, NOL3, NOS2, NOS3, NOTCH1, NOTCH3, NOX1, NPEPPS, NPPA, NR1H4, NR2C2, NR2E3, NR2F2, NR4A1, NR4A2, NRAS, NRF1, NRG1, NRP1, NRP2, NT5E, NTN1, NTRK1, NTRK2, NTRK3, NUAK1, NUCB2, NUCKS1, NUCLEOLIN, NUDCD1, NUPR1, OCIAD1, OCLN, ODAM, ODC1, OGG1, OGT, OLR1, ONECUT1, OPCML, OPRM1, ORAI1, ORM2, OSBPL5, OSM, OTUB1, P2RY2, P4HA2, PAG1, PAK1, PAK4, PAK5, PALLD, PAQR3, PARD3, PARD6A, PARK7, PARP1, PARVA, PARVB, PAX2, PAX3, PAX4, PAX5, PAX7, PAX8, PBX3, PBXIP1, PCBP1, PCDH10, PCDH9, PCMT1, PCNA, PCSK9, PDCD1, PDCD4, PDCD6IP, PDGFB, PDGFRA, PDGFRB, PDIA3, PDLIM1, PDLIM7, PDPN, PEAK1, PEBP1, PEBP4, PECAM1, PELP1, PER1, PFN1, PGF, PGK1, PGR, PHB1, PIAS1, PIEZO1, PIGR, PIK3CA, PIK3CG, PIK3R1, PIK3R2, PIM1, PIN1, PINX1, PIP, PIP4K2A, PITPNM1, PITPNM3, PITX1, PITX2, PIWIL1, PIWIL2, PIWIL4, PKD1, PKM, PKP3, PLA1A, PLA2G10, PLA2G2A, PLA2G3, PLAAT3, PLAAT4, PLAGL1, PLAU, PLAUR, PLCE1, PLD1, PLD2, PLEC, PLG, PLK1, PLK4, PLOD2, PLPP5, PLS3, PLXDC1, PLXNB1, PLXND1, PMEL, PML, PMP22, PODXL, POMC, POPDC1, POSTN, POU5F1, PPA1, PPARD, PPARG, PPARGC1A, PPIA, PPIAL4E, PPIAL4F, PPM1D, PPP1R13L, PPP1R9B, PPP2CA, PPP3CA, PPT1, PRAF2, PRAME, PRDM2, PRDX1, PRDX2, PRDX4, PRDX6, PREP, PREX1, PREX2, PRKAA1, PRKCA, PRKCE, PRKCG, PRKCI, PRKCZ, PRKD1, PRKD2, PRKD3, PRKDC, PRL, PRLR, PRMT1, PRMT7, PRNP, PROC, PROM1, PROX1, PRRX1, PRSS3, PRSS8, PSAP, PSCA, PSMA7, PSMD10, PSME2, PSME3, PTAFR, PTCH1, PTEN, PTGER1, PTGER3, PTGES, PTGIS, PTGS1, PTGS2, PTH1R, PTHLH, PTK2, PTK2B, PTK6, PTK7, PTP4A1, PTP4A2, PTP4A3, PTPN1, PTPN11, PTPN13, PTPN2, PTPN3, PTPN6, PTPRD, PTPRR, PTTG1, PTX3, PXN, RAB11FIP4, RAB1A, RAB1B, RAB22A, RAB23, RAB25, RAB27B, RAB37, RAB3D, RAB40B, RAB5A, RABEP1, RABGEF1, RAC1, RAC2, RAC3, RACGAP1, RACK1, RAD21, RAD51, RADIL, RAF1, RAG2, RALA, RALB, RALBP1, RALGAPA2, RALGDS, RAN, RAP1A, RAP1B, RAPGEF3, RARB, RARG, RASA1, RASAL2, RASSF1, RASSF10, RASSF2, RASSF5, RB1, RBBP8, RBM5, RCN1, RDX, RECK, RECQL, REG4, RELA, RELB, RERG, RET, RETN, RETNLB, RGS16, RGS2, RGS5, RHOA, RHOB, RHOC, RICTOR, RIOK3, RLN1, RLN2, RNASE1, RNF111, RNF180, RNF41, RNH1, ROBO1, ROCK1, ROCK2, ROR1, RPL39, RPS27, RPS6KA3, RPS6KB1, RPSA, RRAS2, RRM1, RRP1B, RSF1, RTKN, RTRAF, RUNX2, RUNX3, RXRA, S100A10, S100A11, S100A14, S100A2, S100A4, S100A6, S100A7, S100A8, S100A9, S100B, S100P, S1PR1, SAA1, SAE1, SALL4, SAMD9, SATB1, SATB2, SCARA3, SCARB2, SCGB2A1, SCGB2A2, SCGB3A1, SCGN, SCN1B, SCRN1, SCUBE2, SDC1, SDC2, SDC4, SDCBP, SDHB, SDR9C7, SELE, SELP, SELPLG, SEMA3E, SEMA3F, SEMA4B, SEMA4C, SEMA4D, SEMA5A, SEMA6B, SENP1, SENP3, SERBP1, SERPINA5, SERPINB3, SERPINB4, SERPINB5, SERPIND1, SERPINE1, SERPINE2, SERPINF1, SESN2, SET, SETD1A, SETD2, SETDB1, SFN, SFRP1, SFRP2, SFTPA1, SGK1, SH2B1, SHC1, SHH, SIAH1, SIK1, SIRT1, SIRT6, SIRT7, SIX1, SKIL, SKP2, SLC16A4, SLC1A5, SLC2A1, SLC2A3, SLC39A4, SLC39A6, SLC3A2, SLC9A1, SLIT2, SLITRK3, SLPI, SMAD1, SMAD2, SMAD3, SMAD4, SMAD6, SMAD7, SMARCA4, SMARCB1, SMARCC1, SMARCE1, SMO, SMPD3, SMURF1, SMURF2, SMYD3, SNAI1, SNAI2, SNCG, SND1, SOCS1, SOCS3, SOD2, SOD3, SOX12, SOX17, SOX2, SOX4, SOX8, SOX9, SP1, SP3, SPAG9, SPARC, SPDEF, SPHK1, SPINK1, SPINT1, SPINT2, SPN, SPOCK1, SPON2, SPP1, SPRR2B, SQLE, SRA1, SRC, SRF, SRGN, SRPK1, SRR, SRXN1, SS18, SSR4, SSTR2, SSTR4, SSX2IP, ST14, ST3GAL1, ST6GAL1, ST6GALNAC2, ST8SIA1, STARD13, STAT1, STAT3, STAT5A, STAT5B, STAT6, STC1, STC2, STIM1, STK11, STMN1, STOML2, STUB1, STX2, STX6, STYK1, SULF2, SUV39H1, SUZ12, SYK, SYNJ2, SYNPO2, SYTL1, SYTL2, TAC1, TACC3, TACR1, TACSTD2, TAGLN, TAP1, TBK1, TBL1XR1, TBX2, TBX21, TBX3, TBXAS1, TCF12, TCF3, TCF7L2, TEK, TERT, TES, TET1, TET2, TFAP4, TFCP2, TFF1, TFF2, TFF3, TFPI2, TG, TGFA, TGFB1, TGFB2, TGFBI, TGFBR1, TGFBR2, TGFBR3, TGIF2, TGM2, THBS1, THBS2, THPO, THRB, THY1, TIAM1, TIMP1, TIMP2, TIMP3, TIPE2, TJP1, TLR2, TLR3, TLR4, TLR9, TM4SF1, TM4SF5, TMBIM1, TMBIM4, TMBIM6, TMEM100, TMEM207, TMEM88, TMEM8B, TMEM97, TMPRSS2, TMPRSS4, TMSB15A, TMSB15B, TMSB4X, TNC, TNF, TNFAIP1, TNFAIP2, TNFAIP3, TNFAIP8, TNFRSF10A, TNFRSF10B, TNFRSF11A, TNFRSF11B, TNFRSF12A, TNFRSF1A, TNFRSF1B, TNFRSF25, TNFRSF4, TNFRSF6B, TNFSF11, TNFSF12, TNFSF13, TNK2, TNN, TNS1, TNS2, TNS3, TNS4, TOP2A, TP53, TP63, TP73, TPBG, TPD52, TPM1, TPM2, TPM3, TPP1, TPST1, TPX2, TRAF4, TRAF6, TRAP1, TRIM16, TRIM25, TRIM28, TRIM29, TRIM32, TRIM33, TRIP10, TRIT1, TRPC1, TRPM7, TRPS1, TRPV6, TSC2, TSG101, TSLP, TSPAN12, TSPAN2, TSPAN7, TSPAN8, TTC36, TTC9, TTF2, TUBB4B, TUSC3, TWIST1, TWIST2, TXN, TXNDC12, TXNIP, TYK2, TYMP, TYMS, TYR, TYRP1, UBA2, UBD, UBE2C, UBE2I, UBE2N, UBE2V1, UCHL1, UCP2, UGCG, UGT2B15, UGT2B17, UHRF1, UIMC1, ULK1, UMPS, UNC45A, UNC5B, UPF1, UPP1, USP14, USP22, USP28, UTRN, VANGL1, VASH1, VASP, VAV2, VAV3, VCAM1, VCAN, VCP, VDR, VEGFA, VEGFB, VEGFC, VEGFD, VEZT, VIM, VLDLR, VMP1, VSNL1, VTCN1, VWCE, WASF1, WASF2, WASF3, WASL, WFDC2, WIF1, WLS, WNT1, WNT11, WNT2B, WNT3A, WNT5A, WNT7B, WRAP53, WSB1, WT1, WWOX, WWP1, WWTR1, XAGE1A, XCR1, XIAP, XRCC1, XRCC2, XRCC5, YAP1, YBX1, YES1, YWHAE, YWHAG, YWHAZ, YY1, ZBTB16, ZBTB20, ZBTB33, ZBTB7A, ZDHHC2, ZEB1, ZEB2, ZFHX3, ZFP36, ZFX, ZHX2, ZNF148, ZNF217, ZNF350, ZNF382, ZNF592, ZNF703
